Source: Rummagene, which extracts columns of genes from supplementary tables. Genes are given as human symbols even where the study used another organism, and not in the table's order.

Genes (13): CHD4, KCNQ3, GNAI1, QRICH1, PPM1D, CNOT3, TCF20, CSNK2A1, CDK13, KMT5B, ZBTB18, SET, PUF60
Column: 11689_2019_9270_MOESM1_ESM.docx-5-
Caption: From a total of 26,**1**  Table S1. Patient demographics for developmental disorders. Table S2. Variants of unknown significance identified in this study and pathogenicity scoring. Table S3. Individuals with dual molecular diagnoses. Table S4. HPO terms listed for all (likely) pathogenic mutation carriers. Table S5. Number of rare, protein-changing variants found in the NDD patients. Figure S1. Overview of study: workflow of identification of 14 (likely) pathogenic variants (6 of 14 candidate genes) in 14 of 4351 patients. Figure S2. HPO terms composite for CDK13 pathogenic/likely pathogenic carriers. HPO terms that overlap in different mutation carriers are highlighted in red. Figure S3. HPO terms composite for KMT5B pathogenic/likely pathogenic variant carriers. HPO terms that overlap in different mutation carriers are highlighted in red. (DOCX 96 kb)

Paper: PMC6593513
